Gene lists read by software from the paper's tables and supplementary files (Rummagene). Names were converted to human gene symbols, whatever the organism studied; row order is not kept.

Genes (5): CCR7, RNF180, VEGFD, MMP2, GAPDH
Column: oncotarget-07-43461.nxml--Genes
Caption: by Trizol reagent (Invitrogen, Carlsbad, CA). The messenger RNA (mRNA) expression levels of the RNF**1**  Primers utilized for target genes detection in all MGC-803 cancer cell linesRNF180Ki-67MMP-2VEGF-AVEGF-CVEGF-DCCR-7GAPDH

Paper: PMC5190037
